Paper: PMC3041511
Gene lists read by software from the paper's tables and supplementary files (Rummagene). Names were converted to human gene symbols, whatever the organism studied; row order is not kept.

Column: v1.xml-Table_2-Gene
Genes (24): DDIT3 RB1 MRE11 BRCA1 JAK1 AXL SHC1 MDM2 CHEK1 JUN PARVA EGFR CCNE2 SMAD2 PRKCA PCNA IGFBP2 RAD51 CDKN2D CDKN1A TGFB3 GPC1 GADD45A CRYM
